Paper: PMC5816725
Source: Rummagene, which extracts columns of genes from supplementary tables. Genes are given as human symbols even where the study used another organism, and not in the table's order.

Column: nihms885100.nxml--Gene
Caption: siblings. This left six genes as candidates: CREB3L1, FADS2, UQCC3, CTSF, MMP17 and C11orf49 (**Table 1**)  Candidate Genes From Exome SortingCREB3L1C11ORF49FADS2UQCC3CTSFMMP17
Genes (5): CREB3L1, CTSF, FADS2, MMP17, UQCC3
